Paper: PMC3541362
Source: Rummagene, which extracts columns of genes from supplementary tables. Genes are given as human symbols even where the study used another organism, and not in the table's order.

Column: pone.0053033.s009.docx-0-gene
Caption: and **Table S4**  Muscle-specific genes with a positive trend of the miPS/fiPS fold change. Two comparisons are shown (i) one fiPS grown on human feeder against four miPS and (ii) one fiPS grown on human feeder + two fiPS grown on murine feeder against 4 miPS. (DOCX)  Click here for additional data file
Genes (6): MYOZ1 IGF2 TRIM63 MEF2C CKM MYH6
